Paper: PMC11645275
Gene lists read by software from the paper's tables and supplementary files (Rummagene). Names were converted to human gene symbols, whatever the organism studied; row order is not kept.

Column: 41417_2024_841_MOESM1_ESM.docx-1-Target
Genes (7): BAIAP2L2, CD24, CD44, GABPB1, GAPDH, PROM1, THY1
